Gene lists read by software from the paper's tables and supplementary files (Rummagene). Names were converted to human gene symbols, whatever the organism studied; row order is not kept.

Genes (12): ALG14, ARSB, BRPF3, DHCR7, HPS3, IDI1, MBD1, MSMO1, MVD, NSDHL, RDH11, SQLE
Column: mmc6.xlsx-Section_1-Unnamed_4
Caption: Multimedia component 6

Genes (174): AGO1, AHR, ARID1A, ARID2, ARNT, ASH2L, ATXN7L3, BATF, BCL3, BCL6, BCOR, BRD7, CDX2, CEBPA, CEBPB, CIITA, CREBBP, CRTC2, CTCF, CUL4A, CUX1, DCP1A, DCP2, DDIT3, DMC1, DUX4, E2F1, E2F3, E2F4, E2F6, E2F7, EBF1, EBF3, ELK3, EN1, EOMES, EP300, ESR1, ETV5, FOS, FOSL1, FOSL2, FOXA1, FOXO1, GATA1, GATA3, GATA4, GATA6, GREB1, GRHL2, GTF2I, HDAC2, HEY1, HIC1, HIF1A, HMGXB3, HNF1B, HNF4A, HNF4G, HNRNPH1, HNRNPL, HOXA4, HOXA6, ID3, IKZF1, ING2, INTS12, INTS3, IRF1, IRF4, IRF8, JMJD1C, JUN, JUNB, KDM2B, KDM5B, KLF5, KMT2B, LIN9, MAFG, MEF2A, MEF2B, MEF2C, MEIS1, MGA, MYB, NCOA3, NCOR2, NELFA, NELFCD, NETO2, NFATC1, NFATC2, NFIC, NFKB1, NFYA, NFYB, NFYC, NIPBL, NONO, NOTCH1, NR1H3, NR2F2, NRIP1, OTX2, PAX5, PCBP2, PGR, PML, POU2F1, POU2F2, PPARG, PRDM10, PRMT1, PROX1, RAD21, RB1, RBM25, RBP1, RELA, RELB, RFX5, RREB1, RUNX2, RXRA, SKI, SKP2, SMAD1, SMAD3, SMARCA2, SMARCA4, SMARCB1, SMARCC1, SMC1A, SMC3, SNAI2, SP1, SPI1, SREBF1, SREBF2, STAG2, STAT1, STAT2, STAT3, STAT5B, TBP, TCF12, TCF21, TCF3, TCF4, TCF7L2, TEAD1, TEAD4, TET2, TFAP4, TFDP1, THRA, TLE3, TP63, TP73, TRIM25, TRPS1, U2AF2, UBTF, UPF1, YAP1, ZBTB48, ZKSCAN1, ZNF281, ZNF331, ZNF366, ZNF750, ZNF768, ZNF92
Column: mmc6.xlsx-Section_4-Unnamed_3
Caption: Multimedia component 6

Paper: PMC8138774
